Paper: PMC7293106
Source: Rummagene, which extracts columns of genes from supplementary tables. Genes are given as human symbols even where the study used another organism, and not in the table's order.

Column: CAS-111-2093-s007.doc-0-Gene_name
Caption: undertaken as described previously. 23 The sequences of primers used are presented in Table **S1**  Table S1  Click here for additional data file
Genes (7): NOTCH1, WASF3, BMI1, CD44, SNAI2, SNAI1, GAPDH
